Paper: PMC5114536
Source: Rummagene, which extracts columns of genes from supplementary tables. Genes are given as human symbols even where the study used another organism, and not in the table's order.

Column: ncomms13329-s7.xlsx-Data_6-Supplementary_Data_6_Spearman_correlation_between_each_individual_IFNg-dependent_genes_and_abundance_of_A_muciniphila_of_duodenal_biopsies
Caption: Supplementary Data 6Spearman correlation between each individual IFNγ-dependent gene and abundance of A. muciniphila of duodenal biopsies
Genes (68): PLGRKT, NMI, TRIM5, CAMSAP1, RIGI, PTPRC, SPATS2L, SLA, TAB2, EIF4EBP1, PSME2, CD1D, TRAF6, TAPBPL, ATP10D, RTP4, RNF115, SLC25A15, SLC49A4, NUB1, STAT1, NAMPT, NUDT5, FER, CXCL9, SCLY, AOAH, TERF1, GBP2, RESF1, CD274, DLG1, PPM1K, IQCB1, AGGF1, IFIT3, PARP11, ITPKA, PSME1, TXNDC11, ERAP1, VWA5A, TMEM229B, TTC39B, USP16, AZI2, HLA-DQB1, ARMC8, PNP, TRAFD1, GIPC2, CLIC5, RAB19, IFIT2, CASP3, ZNFX1, TMEM243, CYLD, B2M, ZC4H2, SLC35B3, APOL6, XKR9, XDH, HERC1, GLRX, FAM110C, DOCK11
